Paper: PMC11021710
Source: Rummagene, which extracts columns of genes from supplementary tables. Genes are given as human symbols even where the study used another organism, and not in the table's order.

Column: fphar-15-1282361.nxml-TABLE_2-MCC
Genes (15): AURKA, AURKB, CCNA2, CDK2, CDK6, CHEK1, DHFR, EGFR, MMP14, PLK1, PPARG, SERPINE1, STAT3, TOP1, TOP2A

Column: fphar-15-1282361.nxml-TABLE_2-MNC; fphar-15-1282361.nxml-TABLE_2-Unnamed_5
Genes (15): AURKA, CCNA2, CDK2, CDK6, CHEK1, DHFR, EGFR, GSK3B, MMP3, PLK1, PPARG, SERPINE1, STAT3, TOP1, TOP2A

Column: fphar-15-1282361.nxml-TABLE_2-Unnamed_7
Genes (15): AURKA, CCNA2, CDK2, CDK6, CHEK1, DHFR, EGFR, IKBKG, KAT2B, MMP14, MMP3, PPARG, SERPINE1, STAT3, TOP2A

Column: fphar-15-1282361.nxml-TABLE_3-Targets
Genes (11): AURKA, CCNA2, CDK2, CDK6, CHEK1, DHFR, EGFR, PPARG, SERPINE1, STAT3, TOP2A

Column: Table1.XLSX-0228622e-0c35-11ee-8935-0242ac1-Genes; Table1.XLSX-Sheet1-Genes
Genes (47): ABCC1, ADAM17, AURKA, AURKB, CA12, CA2, CASP1, CCNA2, CD1A, CDA, CDK2, CDK6, CHEK1, CTSK, DCK, DHFR, EGFR, FHIT, GSK3B, GSTP1, HPRT1, IKBKB, IKBKG, KAT2B, MAPK12, MMP12, MMP13, MMP14, MMP3, MMP8, NOX4, PDK1, PIM1, PLK1, PNP, PPARG, PTGES, PTPN1, RPS6KB1, SERPINE1, SOD2, SPHK1, STAT3, THRB, TOP1, TOP2A, UMPS
